Paper: PMC11581214
Source: Rummagene, which extracts columns of genes from supplementary tables. Genes are given as human symbols even where the study used another organism, and not in the table's order.

Column: pone.0312090.s009.xlsx-Fig_6_KA_vs_saline_down-Unnamed_1
Genes (1936): KCNMB4, TRIM46, MPV17L, DGAT2, UNC5A, ZNF563, PEG3, STAU2, ZNF382, WDR73, LANCL3, ZNF541, CDH24, PKD1, STAC, MAGEE2, DPH7, ZNF442, HERC2, MTRR, DCAF6, TFR2, KISS1R, SLC36A4, CREBL2, TAC3, PRSS35, ST3GAL1, LRRC20, CHST10, HEXIM2, TMEM132B, CHN1, CDON, FSTL5, NHSL2, RERG, ARHGEF28, SYT14, TMEM25, FLYWCH1, RTL4, ITFG1, LNPK, CLDN10, SUB1, LRRC17, BLOC1S4, WNT4, PLXNC1, TRPC6, MROH8, GRIN2A, SLC22A15, AIG1, SCAMP5, ANKZF1, MISO1, EFNB3, ADAM11, NSF, ABLIM2, CYTH1, ENO2, RIMS1, ELOVL6, FBXO27, CAMK1G, LHX2, EML6, FBXL16, RAPGEF2, B3GAT2, HABP4, NEDD4L, PCSK1N, SYP, RALGAPA2, CBX4, CDC25B, PAPOLG, GRIN1, SCGN, ADRA1D, GJC3, GRIN2D, SPTBN2, C15orf61, CHRNB2, R3HDM4, MAFA, MIGA1, PLPPR3, ACTL6B, PLXNA1, COL19A1, KLHDC7A, CPE, PPM1E, SV2A, DGKG, SLC9A4, DACT1, PGR, NPAS1, APH1B, ZNF608, MRPL57, DOK4, UGGT2, DIAPH1, C1orf53, TMED8, SOBP, PLD3, ABHD8, SV2B, PPFIA3, PPP1R13B, SPRYD7, PACS1, FGF14, CYP4F8, SLIT2, CDKL1, HTR2A, MICAL2, SYNJ2, KCNAB3, NKIRAS1, TBXA2R, SYT7, GRK3, NALCN, CFAP100, MPZL3, NSMCE3, KRT222, CHRM4, AMPH, REPS1, GRIP2, PRELID3A, CPNE8, EFNA3, NRIP3, PPP1R14C, TCF20, SETD4, TPRG1L, SEMA4F, GABRD, CADPS, DNAJC6, EPN3, DTNBP1, KCTD8, MKX, LRATD1, CLMN, ATP6V1E1, CCK, LYPD6, NR2C2, ATCAY, CHD5, CTXN2, PANK1, NEB, SLC2A3, HS6ST2, ALOX12B, RNF207, CBLB, KCNV1, ACTR3, TCAIM, TFRC, CHCHD7, CREG2, FLRT1, LHX6, FAM131B, NAAA, OTUD7A, MYH7B, BRAF, TTC22, FRMD3, GPR158, DPYSL5, ZBTB16, TMEM181, CDH8, GDF10, GAD1, FGF9, BORCS5, ATP2B3, SUGP2, MPPED1, TRMT9B, ASIC2, BRSK2, GLS, RASD2, TUSC3, RAB3A, CHRM3, WNT11, NWD2, EBF4, ARK2C, CLEC2L, NOP56, CACNA1I, GAD2, SYNM, IPPK, FNDC10, RPUSD3, GRAMD2A, DAB1, KIF5A, DCBLD1, GRIP1, DLGAP2, ANKRD13B, NCKAP1, RAB26, ICE1, MBIP, ZNF569, ZCCHC7, TMEM201, C16orf46, EXTL1, GPN3, ZNF536, KHDRBS2, PGRMC1, OBSCN, UNC13A, CDH11, LRRTM4, NIPSNAP1, IMPACT, MINDY3, HLF, ARMCX5, DZIP3, LRP3, LSM7, CCDC85A, KCTD16, ATP9A, TSR2, EEFSEC, C9orf50, CDS2, SMCO3, SLC19A3, FCGBP, RPH3A, FGFR1OP2, HECTD4, CLDN22, NYAP2, TUBGCP2, KCNH7, TMEM151A, B3GAT3, CADPS2, SCRT1, LRRN1, DCAF7, GLP1R, EPHA8, PTCD3, ASPHD2, SP4, SLC9A6, WNT5A, ADCY9, ITM2C, ZNF778, CAMKK2, FOXK1, MFGE8, KCNB1, ATP8B2, PTK2B, AP3M2, CALN1, ARHGEF4, RIMKLA, SYDE2, KDM4B, SLC5A6, RAB3C, VSTM2B, NT5M, N4BP3, SCAMP1, SP9, FBXO21, MED16, EXOC2, TOX3, KCNC1, CCDC85C, MYCN, ABHD18, PLAG1, SS18L1, RPP25, PPP1R3G, DOCK3, SCN3A, PHF1, NKRF, ADAP1, DLX6, JPH4, AMD1, DLL1, CD55, TMTC2, TRPC1, NKD2, CYP46A1, ABCG4, PKDCC, NEURL1, DCDC2, ITGA4, CCSER1, TPPP, DCDC2B, KLHDC3, PWWP2B, DDX25, DDX42, CA11, RBM24, KCTD13, GFRA4, SDR39U1, CAMK2B, STXBP5L, ALCAM, NEUROD1, ZNF286A, SLC12A5, SSTR4, NXPE3, RUSC1, BSN, STRN4, FABP3, HSD11B1, APOO, LARP6, RNF146, ARC, RAB6B, FBXL2, ASIC4, TIPE3, MAP3K12, AR, TSPAN33, ARMCX4, UBE2E2, MSH3, ZFR2, BMAL1, CDK5R2, GABRG3, DPP10, CCDC166, DACH1, NR4A3, LMTK3, NKAIN4, PPFIA2, CORT, PPP2R1A, CDH6, IZUMO4, MAGEE1, PPP3R1, DCC, ZMAT4, DGKQ, UST, PINK1, TMEM163, ZNF558, TRAPPC6B, CRISPLD1, MZF1, IGFBP4, CAMKV, NWD1, KCNIP4, KANK4, CTXN1, ATXN3, METTL2A, HS6ST3, ZNF112, MUC3A, SYT16, CLVS2, TMEM196, TRHDE, ORC5, DDIT4, TRIM71, HCN2, EPHA5, ZFAND2B, APLP1, TWIST1, CFAP276, RIC1, KCNG2, ANKDD1A, ARMCX2, PFAS, ZNF23, ELAVL4, CHIA, TNXB, DPF1, TAC1, PRR12, B4GAT1, ZFHX4, MT-ATP6, EXOC6B, DACT3, SHROOM2, GIT1, NRBF2, GK5, MT-CO2, ALDOB, PYGM, PURB, NRSN2, RAVER2, RAB39B, USP27X, DOC2B, SESTD1, CTNNA2, DLEU7, CEP70, MSRA, THBS3, AKAP7, DAGLA, ZNF575, JAKMIP3, FNDC5, HPRT1, NANOS1, RIT2, PGM2L1, GPRIN3, TPD52L1, ASNS, COLEC11, ARPC5, WASF3, DNAJC28, FAM184A, COQ3, MTF2, EGR4, TTLL7, HEXD, ST6GAL2, YPEL1, CNTN1, GAS2, SLC1A1, TRAM1L1, MB21D2, ZNF799, BCL2L2, DTWD1, CACNA1E, ZNF365, ZDHHC23, SLC30A10, PELI3, GUCY1A1, IYD, USP14, CIRSR, HDX, CELF4, PEX10, TRIM37, NSMF, BRD9, KCNA2, THY1, SLC17A7, TGM7, RASGRF1, WIPF2, ZSWIM5, CD46, HTR6, NCDN, SLC16A11, CARF, ADHFE1, YWHAH, HHIP, LIN7B, MTHFD1L, MED12L, FGF5, NRIP1, MPP2, CAMKK1, VPS37D, ZFP92, CYP4X1, ZCCHC12, GNG2, CSRNP3, ARHGEF3, BCAN, CDC42SE2, TUBA4A, PLPPR1, DACT2, KCNJ11, BCORL1, KLHL26, WNT10B, RPS6KL1, LDOC1, ARHGEF17, CACNA1C, KIT, PCDHA3, CABP7, RSBN1, SEPTIN6, DLX5, ADGRB2, PCDH20, KNDC1, ZNF8, MED13L, ADGRL2, NOL4, RELL2, PLS3, ARFGEF3, ZNF445, RNF167, ADCY2, PDE10A, CIART, TP73, PACSIN1, LAMP5, SGK2, JPH1, ACOT13, CDK17, GALNTL6, TMEM121B, CALB2, SH3BP5, ROBO1, CPNE6, NVL, TDO2, PLPPR2, HS3ST4, ATXN7L3B, CIB2, MBLAC2, TBC1D8B, MGAT4C, CNTNAP2, PNMA3, MDGA1, FHIP2B, OBI1, LSS, DNAJB6, EIF5A2, MT-ND5, L1CAM, KCNIP2, KCNS3, FASN, ASXL3, PODN, FRY, NPHS1, MAGED1, SIAH3, SYN2, USP54, SAXO2, RYR2, ADD2, SBK1, GPR61, PSPC1, FRRS1L, ANKRD13D, CUL9, SEMA5A, PLEKHD1, UBE2QL1, NALF1, MAST3, CAMK1D, EPHA4, MAP2K6, PDYN, RSKR, GRIK4, TACC2, NPHP4, TMEM179, ARL4A, HFM1, OSGEPL1, GRWD1, RWDD2A, GABRG1, C20orf202, KCNQ3, DHTKD1, STMN3, ENC1, C14orf39, KCTD4, PPP1R9B, BNIP3, CCDC39, OSBPL6, ADCY1, RELN, ACAP3, PER1, SHF, BCL11B, MACROD2, CDIP1, MAP3K21, OGFRL1, PSRC1, GPC5, ABHD14B, SSX2IP, B3GALT2, DIMT1, CDH12, SHANK1, GLT8D2, ZNF773, BACH2, RCOR2, DIPK1A, SNTG1, CHRM1, ZNF239, SLITRK1, C3orf80, B3GAT1, CXXC4, ELOC, ANO5, MAP3K13, RAB3B, CPT1C, SNAPC4, AKT3, KCNAB1, MAP3K10, KCND2, C1QL3, TNK2, VWA3A, SRPK2, RASL11B, SHISA9, GPATCH11, RGS11, BAG5, GAREM1, CYP2S1, NSG1, TRAIP, NLGN1, SYNGR3, HTR1B, SMARCA1, PDE5A, CHRNA4, DUSP28, UFD1, TGFBR3L, MAT2B, DZIP1, TOMM20, KIAA1549L, KMT2A, NOL6, BBS5, SARM1, AFF3, RCCD1, BEND4, CARMIL2, CEP19, RUNX2, GNE, ZCCHC18, LTBP4, AMY2A, MAP2, LDB2, SIRT4, IDS, CRIM1, MECP2, MIMS1, LZTS3, PWWP3B, CACNG3, LORICRIN, KCNT2, ARHGAP20, DOCK4, PRKCG, ZC3H12B, MOXD1, FRMPD4, TERF2IP, TRIM2, CLXN, CRLS1, IL1RAPL2, UTP14C, CSTF2T, H2BC11, LANCL1, AGAP3, RASAL1, SLC8A2, RNF157, EPS15, SMPD3, TSC22D3, MPC2, HNMT, SLC32A1, FYB2, AGAP2, POLR3E, THSD7A, RASD1, GRIK3, SLIT1, PYGO1, ENY2, APC2, ASB18, OLFM1, CRTC1, WNK3, PRXL2A, TDRD5, SCML4, IVD, SYNJ1, KLHL14, KLHL3, OXTR, LPCAT4, C1QTNF12, JADE3, DLGAP1, MT-ND3, LENG8, RLF, SPOCK3, DZANK1, NCALD, ZNF280B, OLA1, DNAJC27, GPM6A, TRIM3, ETNPPL, PRRT3, PRXL2B, RNF208, ZMYND11, ATL1, DCTD, CLCN2, STC1, NRARP, HOMER1, MYPN, SH3RF1, BRI3BP, DMTN, KCNAB2, SLC26A8, GLRB, ZC3H6, CCDC184, XKR4, LRRC4B, CPEB1, C7orf25, BBOX1, CNTNAP1, SEZ6L2, CHAC1, LSAMP, MMAB, SPHKAP, RHOT2, PRKN, MAPK8IP2, GPI, MC4R, ANKS1B, GRIN3A, GUCY1B1, DUSP8, ANKRD55, ARMCX3, ABHD17B, PRDM11, KLHDC2, LEFTY2, GRIA1, TRERF1, USP46, TM7SF2, ZXDB, SERINC1, PIP4K2C, FBXO34, CRMP1, PSD, ANKRD34B, GNG3, ANKRD24, NDNF, SLC25A23, PRRG3, HACE1, MORN4, WIPF3, SAMD5, CELF5, GSDME, FAM169A, FGF10, HPCAL4, SPTB, CORO2B, TUBG2, INSM1, PITPNM1, RANBP3L, JADE2, KIAA0319, TMEM132D, CACNA1A, SEMA6B, FAT4, SIDT1, UMODL1, MAPK8, MAST4, NDN, NETO1, AKAP11, DENND1A, ARID1B, GOLGA7B, TGFBR3, DYNC1I1, CIRBP, USP11, PER3, FAM131A, SYT1, MARCHF1, C3orf18, PPARGC1A, ING3, FAR2, SLC44A5, YBX2, KLHL11, GPR161, BRINP1, RTP1, ANKRD63, PCP4, RASAL2, P3H3, ATXN7L2, TNRC6C, SLC25A34, THPO, HSPA2, RNPC3, B3GALT6, HEXIM1, NTF3, SERTAD4, TRAPPC2, TCAF1, WDR47, TAF7, VSTM2A, BRINP2, PLXNA2, FAM174A, RBFOX1, MRAP2, NTSR1, DLG4, PNMA8A, PNCK, OPCML, PLPP6, CHST12, KBTBD7, VAMP2, EPOR, RYR3, CNKSR2, TTC3, TUSC1, GPR26, SAMD12, TRPC5, HCRTR2, ESRRG, SYNPR, HIC2, THRA, HECW1, ST8SIA3, SLK, NECAB1, ATOSA, GPR135, PRKCE, ST8SIA6, TEX15, TMEM8B, FOXO6, ERI3, PERP, TSPYL5, C1orf216, DOK6, EPB41L3, HOMER3, FASTKD1, ANKRD29, ZBTB49, KCNK4, FHIP1A, RASGEF1A, KRT73, ZNF711, GABRB2, ROR1, TBR1, CLMP, RNF227, MEAF6, PNKD, ZNF205, NINL, SLC35F3, SHISA6, HEPH, SLC2A13, RNF112, AKAP5, ATPAF1, CHRD, PCDH19, CASKIN1, CDKL5, SHISA7, NCK2, UTP25, KLHL12, PRKCA, NECTIN1, ZC2HC1A, SGTB, SRCIN1, MINK1, GABRA1, ZNF483, GSTM3, MTA3, DNM3, GABBR2, CHRM5, DNAL1, GRIA4, ZNHIT6, DDN, ID4, KLC2, WDR13, FAT3, GDAP1, OTOF, GRM5, SST, SGCD, PCSK4, DCAF12L2, CCDC177, EZH1, MZT1, THUMPD1, OTUB2, ARL15, SORT1, EPHA7, PRKCZ, PDE7B, PLK5, PM20D2, GNB5, PRKG1, ARRDC2, HERC3, CNBD2, PTPRK, MLLT11, SLC13A5, TLE2, NDRG1, MT-ND4L, HTATSF1, ZNF791, RPS6KA5, NTNG1, ZFHX2, DPM1, RGS14, MDN1, SPARCL1, CYFIP2, PEX5L, NPY1R, TLN2, MTFP1, GRIA3, KCNH2, FAM120B, SMIM17, TRPC4, USP20, ADGRB3, SCN8A, KIAA0825, ZNF626, STRIP2, CDK14, NEXMIF, STX1A, SYT3, ZKSCAN2, HSF4, ITPR1, LRRC4C, KCNG3, MICU3, EOMES, RHOF, PCDHA6, ORAI2, ALG2, CALHM5, NGRN, RCAN2, RNASEH1, RAPGEFL1, CLSTN1, IQGAP2, MYH11, RYR1, ERCC4, SEZ6, ABLIM3, SNAP25, HIVEP2, FAAH, KY, RAI1, LANCL2, KIFBP, C11orf87, VPS50, SSBP2, MATR3, NBEA, CRHR1, FBXL7, AMIGO1, GDA, TMEM130, B4GALNT3, GREM1, MAP1B, DYRK3, PRR36, KIFAP3, NGB, ATP6V1G2, YLPM1, SMS, SLC25A26, CCBE1, EID1, RPH3AL, IL20RB, HAPLN4, UNC80, MED14, XYLT2, LSM11, WRAP73, CNTFR, GRK6, SLC25A29, PHAF1, GSPT2, MGAT5B, AP1AR, HES5, DCAKD, PCDHGA2, BRD10, ETV1, PNMA2, NDRG4, FGF18, CADM2, UNKL, NEUROD6, KCNS1, DNAJC21, MATN2, ARHGEF9, RAB9B, ANKUB1, BAIAP2, IP6K2, DMAC2L, GJD2, OLFM3, CCNH, OXR1, NXPH1, CCDC149, FBN1, CNR1, GSK3A, MADD, KCNK3, ALK, SEMA6C, GNAQ, RIPOR2, HECA, CLSTN3, TRUB1, SIRT3, TXLNG, GNG7, AKAP1, PLAAT1, ANK1, SLITRK5, NTS, PLXNA4, MAPK10, RAMAC, ARHGAP15, IGDCC3, EPHA6, LMO7, GABRB3, FIBCD1, IL34, IGHMBP2, PAQR3, TMEM42, CYGB, ADAMTS20, CBX2, TLNRD1, CARS2, NEURL1B, IRAK1BP1, VWA5B1, TRIM24, NMB, ABCA6, MTUS2, SRF, DIPK2A, SETBP1, HCN1, CDK7, MEX3D, CALB1, SCN2A, PHYHIP, KLF15, ASPNAT, SPEG, TK2, OSBPL8, GPCPD1, CCDC106, PRDM8, SKIDA1, ADAMTS17, KCNJ12, DLK2, PTCH2, XK, TFDP2, ISCA1, CXCL12, CLIP4, ELMOD1, RANBP17, CPEB3, TSPYL4, SHANK2, TMEM74, CAPN5, SLC25A53, PIP5K1B, AHCYL2, TRIM17, SHROOM1, KALRN, SULT4A1, KCTD1, NDST4, FAM220A, GGCT, CAMK4, ELAVL2, PHACTR1, GTF3C3, AKR1C3, LIG4, NAP1L2, ZNF354C, PCSK2, PFN2, PTPN20, ZFR, GALNT17, QPCT, GMNC, CACNG7, FAM234B, HOMER2, TTC21B, SGIP1, ZNF280C, TWIST2, KCNJ6, PRPF40B, DR1, ALDH6A1, TAB3, ZNF827, SEPTIN3, GFRA2, SLC24A2, FGF12, DSP, LURAP1L, TENM1, ST6GALNAC6, APP, LEMD3, PARM1, ANKRD46, PPP1R1B, TENM3, MAST1, SLC6A11, EVC2, CBR1, CELSR3, ABCC8, DGKE, BTRC, COPG1, CPLX2, IL16, ZSCAN25, SIPA1L3, ZNF76, SYPL2, PPP3CA, FLT3, PIANP, PDE11A, CDKL3, FGF13, SFXN4, CACNB4, SDHAF3, CRYL1, CA4, CPNE4, ISM1, NAP1L3, DUSP12, ACVR1B, GABRA5, LHX9, RPUSD1, TSPAN13, GID4, CTIF, RUFY2, KCNC3, CAMTA1, NKAIN2, DSCAML1, SLIT3, PITPNM3, LYPD1, ELP1, SLC17A8, SP8, EGFL6, TLCD3A, PLCH2, LATS2, PNMA8B, SPON1, SNN, MYT1L, SLITRK6, TMEM215, SH3BP1, KCNIP1, MST1R, GUK1, FBN2, PLPPR4, GUF1, RNMT, CAMK2A, HERC1, GIPC3, TPRKB, ST8SIA1, ATP2B2, AAK1, TP53I11, MCTP1, SLITRK3, TCEAL6, INSIG1, GRIA2, EPOP, ACTN2, MROH7, UBALD1, RTL3, APBA2, UBQLN2, ACTA2, NUDT17, DMXL2, SEC14L2, HTR5A, GNAI1, PTGDS, LRRC10B, GRID1, RASGRP2, SEBOX, APOL2, SLITRK4, ERBB4, CACNB1, AP4S1, DLG2, ZSWIM1, KRT77, PPTC7, EDARADD, INPP5J, TAFA1, ROBO2, GRIN2B, KLF9, OPRL1, NELL2, DKK3, OGFOD1, ICAM5, ABAT, ENTPD6, KLHL15, SLC39A12, PKP2, GPD1L, PPP1R7, PDE1A, SLC9B2, SYNE4, MYRIP, FRMPD3, ATP1A3, ATRN, SLC27A2, GSTM2, TEF, GALNT13, SOWAHA, LGR5, STK26, PLEKHH1, TCEAL5, SHC2, SYNGAP1, NALF2, TRIM23, C5orf22, SPINK8, EPHX4, ENTREP2, ITPKA, CFAP90, FAIM2, ECHDC2, SCG5, CRYM, RNF145, CACNG8, LMBRD2, ASB16, B3GALT5, CHST8, TRO, HSPA12A, VXN, KIRREL2, CCDC148, BCL6, DVL2, GP5, CCDC88C, GPR155, UPP2, AIFM3, ST3GAL2, CACNA2D3, HS3ST1, LRFN5, NPR3, SPAG6, DNM1, ELOVL4, RAB6A, ENPP5, NOS1, SLC6A1, AMIGO2, NEFL, RIMS2, GAL3ST3, PNISR, SLC24A3, WSCD2, CACNB2, TSPAN18, FOXRED2, BRSK1, GPC3, TMCC2, MAP2K7, TADA2B, KL, LGI2, MT-ND4, PPP1R16B, DGKB, ATP11B, ALOX15B, CBX7, PRRC2B, OVGP1, POLR2C, WASF1, SPTBN4, SCN1B, OSBPL1A, ZNF189, PCNX2, C8orf34, TSPYL2, TRIQK, MME, PAQR8, LIPT2, ZFYVE9, AHCYL1, ATXN7L3, CAP2, HPCA, LRRN2, GALNT16, GUCY2D, TSPAN7, EPM2A, CCN3, ADAMTS2, PCDHA7, SCN1A, ZNF248, TRAF3, DSCAM, MATCAP1, ZAP70, USF3, TELO2, LYPD6B, LTK, ANO3, ARHGAP33, LIN7A, ST8SIA4, TRIM32, FKBP1A, KIFC2, ITGA8, ZBTB11, MGRN1, PLPPR5, DEAF1, KLF12, ADARB2, PRELP, CCP110, BHLHE22, FAXC, KLHL27, APPL2, DLX1, SLAIN1, ATG4C, GPRASP1, ZNF148, PRKCB, ONECUT2, DNM1L, ACTR6, VSTM5, CLCN4, WDR17, BHLHA9, MAP9, LRRN3, PAM16, MAP2K4, COG5, SOCS5, RUNX1T1, MAP6D1, GPR101, TOX2, PNPLA3, TMEM145, FBXL4, KPTN, CNTNAP3, EML2, IL1RAPL1, KCNB2, SHANK3, ATP5MF-PTCD1, GPR27, MT-CO1, ARHGEF25, SCN4B, RAPGEF4, PTPRR, OGN, ACSL3, CCNO, VSTM2L, VSNL1, ZNF551, ELFN1, ANK3, KCNJ3, FKRP, FRAT1, ZNF726, BCL11A, AK4, ZNF780A, DLX2, YTHDC2, DGKI, FBXO16, CACNB3, ARX, ZBTB22, MAP1A, SNPH, MYPOP, SP7, HECW2, CDH18, DAPK1, ZNF704, DGKZ, LRRN4, TMEM74B, RAB27B, AJM1, THEM6, ROGDI, CPLX1, ZNF462, MTMR7, AGBL4, KIAA1217, ABCA5, FKBP1B, ZSCAN18, SLC60A1, POMGNT2, CACNG2, UBE2V2, GPR12, QTMAN, TTC8, THRB, ASB1, TENM2, PCDHA1, SMIM18, ARF3, CSMD3, SLC22A17, DRP2, ZMYM3, SERTM1, ICA1, NECAB2, ARHGAP26, FBXL15, PDS5B, KCNK2, ATP2B1, PLA2G4E, NR3C2, CHRM2, NTSR2, PRICKLE2, GABRA3, OSBP2, MYO16, FIBIN, ENDOV, TTC19, ARHGAP39, NCKAP5, DDHD2, TUB, AK5, AMER3, ABCB6, INA, SCN3B, SRGAP3, ARMCX1, SH3GL2, CRLF1, CARMIL3, CDKL4, ASTN1, MEGF9, AQP11, PHF24, DRC5, TBATA, KRT12, GOT1, CNIH2, TMEM178A, STRN, MT-CO3, WNT9A, MYH8, C17orf75, SLC6A15, LSM8, FRMD7, RADIL, FCHO1, GNAO1, MLIP, CPEB4, NAP1L5, C17orf58, LMO1, CCDC112, PPP1R2, HDAC11, GRM1, MAS1, PTPRU, TMEM132C, FAM228A, PANX2, MPP3, HMGCS2, RUNDC3B, DLC1, VPS51, ST18, PREPL, STUM, METTL13, TMEM178B, SPRYD3, SRR, OR10AD1, KCNC2, GCLC, ZFP3, MFSD6, BCHE, IDO2, SENP7, CCNA1, RING1, BTN2A2, HEMK2, BEND6, SHTN1, MN1, MATK, TMEM267, PRKAA2, NECAP1, LEFTY1, ZBTB26, SMYD3, ZBTB18, LRP1B, TBCE, PJA1, PLEKHH2, ASH1L, CNTN5, B4GALNT4, GLT1D1, VIT, MYO5B, CACNA2D1, ALKBH8, DCUN1D4, NEUROG2, CRBN, NCOA1, DOCK9, ST6GALNAC5, SPNS2, SLC5A5, LMBRD1, STIM2, HIF3A, MPPED2, PDPR, RPS6KA2, GNG4, PSD3, FGF16, UPK1B, ITGBL1, AGK, ARHGAP12, KMT2D, KCNQ5, ACTR3B, SERPINI1, GRHL1, CNTNAP4, LRRC73, WDR6, CPNE5, KSR1, GABRG2, SLC35F4, DHX33, FBXL12, IFRD1, TNIK, PPP3CB, OSR1, ICA1L, SPOCK1, TAFA5, CATSPERZ, FAM163A, ZNF559-ZNF177, LGI1, LRRTM1, TMEM59L, ELAC1, CAMTA2, KCNA3, MTG1, RRAGB, LAMP3, DUS3L, CSMD1, FEZF2, CCDC126, PJA2, ABRACL, SYT17, ZSWIM6, CDS1, RTN1, LRRC7, CDHR1, BCL7A, PKNOX2, SNX32, HTR2C, NPY5R, HDGFL3, PLCB1, RIMS3, MINAR1, GREB1L, PTPRN2, VEGFC, OSBPL10, HBB, SEPTIN5, UBE2O, SNU13, CACNA1B, RAMP3, TOR1A, ELFN2, RAB11FIP2, FREM1, GPR63, NSG2, ARHGAP21, SLC9A2, CHRNA5, ACVR2A, GNAZ, ZC3HAV1L, TMEM150C, HNRNPR, PRPS1, FBXO41, AJAP1, EFCC1, LAPTM4B, ABTB3, TOMM34, AGT, CAMK2N1, KCNK9, MAP7, TBC1D30, TMEM38B, GPR176, IFT88, B4GALT2, SEPTIN4, BOK, RLIG1, EXD2, PHACTR3, ZFP37, PVALB, CTU1, AHI1, IQSEC2, ZNF385B, PDE4C, CORO6, SOCS7, COL25A1, DPP6, JAKMIP1

Column: pone.0312090.s009.xlsx-Fig_6_comp_4f_vs_KA_down-Unnamed_1
Genes (1002): OLIG1, AFF1, CEP128, CKS1B, AKIP1, WDFY4, IL2RG, NUSAP1, GRM3, ANTXR1, RASA4, TGM1, STK10, STIL, DECR1, P2RY6, TMEM119, RIPK1, HAS2, ARHGAP25, TRIM56, BIRC5, GBP3, TMEM123, HACD4, AHNAK2, CHST7, CD44, LEPROT, IFIT2, SNX5, IKBKE, TGIF1, P4HA3, MAVS, PTBP3, DEF6, DDX60, TLR3, SCAMP2, SMC4, TRIM6-TRIM34, S1PR3, CNN3, TCIRG1, NCF2, PDIA3, CCDC171, CD180, VCAM1, SPIDR, NUF2, HMMR, TMC8, DAB2, SYNGR2, SHISA5, RFC3, TACC3, IL6ST, CMPK2, CDCA7L, TGFA, SERPING1, RHOJ, TAPBP, FMNL2, BORA, KIF15, VAT1, TGFBI, HPGDS, DOCK7, KIF2C, CDCA8, PRR11, PSMB9, MOB3A, APOBR, INPP5D, TICAM1, PDCD1, FZD6, KIF23, AOX1, PARP10, CNDP2, CYBB, DOCK8, PACSIN2, TJP2, SSC5D, GLIPR2, IFI44, HCAR2, SGO2, DNA2, RTKN2, ATAD2, MCM7, F3, TREM2, DNASE1L1, GPR35, RASAL3, IKZF1, SPINT1, TBXAS1, TLR4, PBDC1, MICALL2, P4HB, MAFB, FIGNL1, ST14, ADCY7, RGS5, GFPT2, HMGB2, HMG20B, CALCRL, CARD9, MAPKAPK3, GALNT4, LHFPL2, CA8, CGAS, CSF1R, UBA7, RHBDF2, BLNK, RAB31, CARD6, ARHGAP31, MYO1C, RASSF4, SPP1, KCNK13, NFATC1, MCM3, HPGD, RIN3, BCAS1, CHST3, YIF1A, ECSCR, SKA3, SYT15, ARHGEF39, SASH3, CCNF, NECTIN4, USP18, SIGLEC1, RHOA, HLA-A, NCKAP1L, CDK6, KIF14, P2RX4, PSME1, TIMP4, SLC39A8, LGALS9B, ITGA6, WIPF1, CST7, SPATA6, VAMP8, SP110, SCPEP1, DDX11, TMEM43, ARHGAP17, CDK1, TF, SLC14A1, RSU1, C16orf89, GBP2, RAB3IL1, SAMHD1, POGLUT3, PGGHG, CXCR4, SLC7A7, CASP8, NRM, TTF2, HERC6, ANPEP, ATF3, TSPAN14, CLIC1, MANBA, SHC1, PPP1R18, CENPN, CUBN, BARD1, SLC12A4, HLA-DOB, NCAPD2, SDC2, SLFN12L, MCM10, CPAP, CD72, HEATR5A, ABI3, GUSB, IRF7, C1QC, PHF11, LITAF, CLEC5A, LGALS3BP, FAM89A, UHRF1, DHX58, ARHGAP22, GPNMB, TLR9, SPC25, NRROS, FES, UGDH, HMOX1, GRN, RNASET2, SBNO2, CAND2, FGL2, TLR2, IFNAR2, CD9, NPL, MMP14, AOAH, LY86, STAT3, PTPRB, HMGA1, CPNE3, AKNA, IRF5, STAT2, SAMSN1, CIAO2A, MYC, DLGAP5, CLEC7A, LMO2, ARHGDIB, SLFN13, CHAF1B, ADGRE1, ITGB8, KLHL25, IL1RN, SCARB2, IFI30, AGA, CTSD, CENPH, PSMB8, RAP1B, PTPN18, CTTNBP2NL, GLIPR1, MCM5, CD22, TRIM47, FERMT3, NAGLU, SP140, ARL11, RAD51, SOCS3, IER3, EDNRB, RMI2, ITGA1, RARRES2, NIPSNAP3A, RPS6KA1, CCNA2, GPR84, SLC11A1, TPP1, CSF1, GSAP, VWA5A, ADAMTSL4, TEAD1, TSPAN4, ALDH1L2, FTH1, NUP93, AGTRAP, GBP4, NEIL3, TRIL, PON3, MYCT1, SLC28A2, CMKLR1, PARVB, DOCK2, KIF11, EPB41L2, CDCA5, LRP10, BATF2, CAPG, FNDC3A, HEXB, MAFF, P2RY13, MDC1, TOR3A, DAP, TPX2, KLK6, LCP2, ANXA3, CCL5, ERCC6L, CKAP4, PTAFR, FAM167A, ARHGAP11A, LY9, TRIM26, CDC6, PARP12, SLAMF9, CCL4, PPFIBP1, NOP9, IL10RB, UNC93B1, MRC2, LRRC46, PARVG, NCAPG2, MLXIPL, PLAC8, NFKBIZ, ANO6, ZNF616, PROS1, APOBEC3B, KIFC1, CD86, REEP3, TUBB, UACA, SH3PXD2B, TPCN2, NRAS, RNH1, LPCAT2, PRDX6, KNL1, TEP1, IQGAP1, CCNB1, TMEM140, CTSB, AURKA, FOLR2, ASF1B, OAS1, LYZ, GNS, DTL, IL4R, MSN, PDE3B, KIF24, BMP1, CD48, SEC16B, B3GNT5, ITPR2, PLIN2, GOLM1, HBEGF, TMEM37, DHRS1, ARHGAP28, DERA, LAMP2, PLOD3, MOV10, CTSZ, MPEG1, MYO1G, SLC15A3, LIPA, CAVIN3, AIF1L, FGD3, HAUS4, MCM2, CALU, IGSF3, TNFAIP8, CENPK, IGFBP3, PLD1, CCNB2, TM4SF1, ZFP36, PLEKHA4, TLR1, MCM4, CDH5, PLAUR, PLXDC2, RBP1, LGALS1, FCGR1A, CCND1, RHOQ, FCER1G, UBE2C, EDEM1, LTBP1, TMC6, TICRR, TCN2, SOCS1, B4GALT1, SNX9, NEURL3, FGR, MELK, ITGAL, NLRC3, E2F2, EBI3, MS4A7, CKAP2L, BTK, PRIM1, IFI16, NPAS3, SLC1A4, MMP11, ALOX5AP, BUB1B, AEBP1, VSIR, RUNX1, MIS18BP1, UPP1, PARP14, COXFA4L3, NPC2, TRAM2, TMEM273, ITGB2, LIMA1, EME1, PPP2R1B, ZCCHC24, ARPC1B, TNFAIP2, MAMDC2, CAPN2, CLN5, CXCL16, PBK, PLD4, PARP3, LOXL3, NDC1, SH3BP2, CDC42EP1, PLBD1, COL5A3, RAD54L, MS4A6A, EMP1, APBB1IP, PIK3AP1, SLC25A45, MAP3K8, FUCA1, TMEM252, CLEC12A, RAB32, GCNT1, P2RX6, FABP5, FBLIM1, RACK1, DSE, NOD1, HAVCR2, TAGLN2, PLEKHG2, PLEK, ELK3, SMC2, GBP7, DENND2B, PIK3R6, SOX9, OLFML3, ITPRIPL2, KRTCAP2, LAPTM5, CYP4F2, RIGI, CNR2, IQGAP3, LIG1, MCM6, CRYBG1, WASF2, ZNF217, NMI, ARHGAP19, MBD2, TIRAP, TOR1AIP1, PLEKHO2, HLA-G, LDLRAP1, GSDMD, CMTM6, AKR1B10, FGFRL1, HLA-E, LAMP1, ROM1, CXCL10, MYL12B, TMEM86A, RASGRP3, GFRA1, CCL2, MAPKAPK2, ABCD2, DYRK4, SLC25A10, TIMELESS, ANXA5, CERS2, NCF4, LDLRAD3, CD300C, SLC43A3, KLHL6, STAB1, ARAP1, FXYD5, RASA3, TNFRSF1B, SERPINE1, PDLIM5, TRIB1, NUDT13, HLA-DMB, EFEMP1, PLOD2, GGH, PDPN, KCNJ10, PTGER4, TOR4A, ELF1, HFE, BNIP2, SLC35D2, ENPP1, MLKL, KRCC1, ANXA4, NAGPA, CD74, C1QB, B2M, RALB, CDK5RAP2, ICAM1, IGSF6, GNA15, C3, PLXNB2, ENTPD1, PLOD1, CFH, AGPAT2, KIAA0040, ECM1, FADD, ERAP1, TLR7, APOC2, GIMAP4, NEK6, TIMP1, AURKB, NUAK2, RHOG, PLGRKT, CAVIN1, LGALS3, ARHGAP30, ELF4, C1R, FTL, TENT5C, SH3GLB1, MICAL1, ABCC3, GAS2L3, IL33, MICALL1, POLE, ITGA5, MGMT, ERBB2, RAC2, S100A16, MYOF, TRIM21, FOXM1, CMTM3, KIF4A, SLC13A3, ITGA7, G6PD, HCK, SMIM3, FKBP9, TGFB1, ASAH1, ALDH1L1, CD53, TAX1BP3, CAST, ANXA1, EZR, RAB29, FYB1, TNFRSF12A, ADAP2, TRAM1, ANXA2, LRRC25, OSTF1, PARP9, PPP1R3C, IL21R, HK3, CLSPN, SLC29A3, EDA2R, GPX8, BAG3, CASP7, CDCA2, SOX4, PRR5L, WDR62, TNNI1, NDC80, GLDN, AHNAK, FMNL3, PCLAF, TFPI, TMCO4, HAUS3, PPIB, AIF1, TK1, SLC41A3, HLA-DQA1, MRPS6, POLA2, IFI35, SPATA13, CLCF1, ANG, CRYAB, MFSD1, EIF2AK2, GLTP, FANCI, ESYT1, NR2E1, IL18BP, EPSTI1, CD68, KIF20A, HTRA3, MMP19, TMBIM1, TEAD4, APOBEC1, STAT6, RAB20, SLC5A3, OSMR, PRKD3, CD84, LIMD1, ABCA1, CD300LF, IL13RA1, EHD4, SLAMF6, MYO1F, RHOC, TMEM106A, CTSA, LRIG1, XDH, BUB1, CH25H, SPHK1, TUBB6, HIP1, LAIR1, MYO1E, C5AR1, KCNK6, GNGT2, TSPO, CYBRD1, PLSCR1, TES, PDLIM4, P2RY2, IRGM, AIDA, TAP1, PYCARD, LILRB3, SLC44A2, RGS20, DENND1C, SLC39A6, FBXO32, KCNN4, ZBP1, TEAD2, ZC3HAV1, CCL3L3, ADAM17, VCAN, CHAF1A, XAF1, TSPAN32, GATM, GPR157, CENPE, LGMN, CSK, ITGA2B, PLAU, CLIC4, EDEM2, TGFBR2, POFUT3, IRAK4, IRF9, CASP4, OASL, SCGB3A1, RNASEL, THEMIS2, P2RX7, TREML2, ZC3H12A, CD63, VAV3, HLA-DRB5, GPR34, RAB7B, CDK2, TBC1D31, GPAM, DEPDC1B, ITGB5, PFN1, DTX3L, CEP192, KIF20B, RIN2, MTMR11, CCDC9B, FLNC, TNN, PTGR1, CFLAR, GNG5, HVCN1, MMP2, PLEKHF2, LIX1L, HK2, NCF1, MVP, SNCAIP, TJP1, ESCO2, VAV1, VAMP3, NHSL1, SLFN5, IL3RA, ITGB3, LYN, LMNB1, LIMS1, PMP22, IL1R1, BCL2A1, FAM111A, THBS2, CHEK2, ERBIN, GBA1, STAT1, GJB1, AXL, TFEB, PIK3R5, TAP2, EZH2, TMPO, IFIH1, PTGS1, C1QA, LAT2, HELZ2, DOCK1, MGP, TTC7A, TOPBP1, DES, OAS3, ZNF705A, BTG1, PSMB10, RSAD2, DDR1, AKR1B1, EXO1, LPXN, ITGAV, TOP2A, ARHGAP18, GBP6, STING1, LACC1, TYROBP, TNFRSF1A, NUPR1, ZNF488, TIPE2, LSP1, LAP3, COL1A1, JAM2, IP6K3, MXRA8, EPB41L5, IRAG2, TCF19, IRF1, ZC3H12D, TRIOBP, CTSV, SGSH, CTSS, NIBAN2, GCNT2, LIPH, DBX2, RELL1, INPPL1, GPR65, CENPF, SLC37A2, CAPNS1, RNASE4, TLN1, LDAF1, PLA2G4A, MYD88, TRIM14, NLRP3, HLA-DQB1, NCAPG, CD109, IFIT3, DOK1, NAALAD2, CTSC, LCP1, TIFAB, CTSH, RBMS1, BIRC3, CCDC88B, ZFP36L2, RNF213, PML, SLC16A3, IFITM3, PHACTR4, SGPL1, PILRA, CX3CR1, NLRC5, PTPN6, NFE2L2, CALHM6, SASS6, MSR1, PIK3CG, E2F8, ITGB1, LGALS8, BCL10, TRIM25, CRTAP, EMCN, BMP2K, PABPC1, NCAPH, GLIS3, THBD, LIN9, ISG15, EMP3, KIF18B, SLC16A9, SELPLG, OAS2, IFIT1B, TGFBR1, ITGAX, ABCC9, ZNFX1, LRRK1, SPI1, MYH9, UCP2, AKAP12, CENPI, PRC1, ISG20, CD79B, RTP4, HCLS1, CA13, CSF2RB, SAMD9L, JPT2, CD274, CD37, PSME2, HASPIN, GTSE1, HELLS, RPL23, TRIM5, LY6E, PALLD, CD244, SLA, MOB1A, NAIP, OLIG2, TYMS, CCR2, C3AR1, CARD11, OGG1, RACGAP1, MICU2, PALB2, FABP7, PLP2, ASPM, BACH1, TASL, UBE2L6, NANS, PLCG2, CDKN3, S100A10, MKI67

Column: pone.0312090.s009.xlsx-Fig_6_comp_4f_vs_KA_up-Unnamed_1
Genes (201): GPR26, HS3ST2, GRK3, DPP10, CDS1, CAMKK2, ITPR1, KCNS3, HSF4, C11orf87, B3GAT1, PTPRN2, GABRA3, ETV1, MLIP, TRAIP, DZANK1, SLC6A1, VSTM2A, HECW2, GFRA2, FOXO6, ZNF541, NTSR2, HEXIM2, RAB3C, GAD2, TRAM1L1, SHISA7, ATP2B4, GRIA3, ARL4D, GNG4, ABTB3, RTP1, PLPP6, ARK2C, SBK1, PLCXD2, CXXC4, ANKRD63, GABRA1, CLEC2L, KCNB2, TENM3, DYNC1I1, RIPOR2, LAMP5, CBLN4, PIP4K2C, NSG1, NTSR1, TFR2, ZAP70, ANKRD34B, LTK, RASL11B, HOMER2, OSBPL10, NWD2, FAM131A, OPRL1, PIM2, STX1A, RASD1, ANK1, MEIS2, NKAIN4, CNTNAP3, SSBP2, VSNL1, GAL3ST3, SHF, SUB1, KCNH2, AGT, C8orf34, RIMS1, PRRG3, MYPN, EGR4, FOXRED2, ANKRD35, TRIM17, BCAN, NR4A1, ST6GAL2, CAMK1G, IGHMBP2, PTPN4, NECAB2, CNTNAP4, SDK2, BNIP5, PSD3, ZNF655, NRARP, PINK1, MGAT5B, ARL6, MN1, THBS4, ARHGAP20, PCSK4, TRIM66, GALNTL6, TMEM121B, DNAJC27, SYNGR3, NXPH3, PHF24, KIFC2, TNNT2, LGI2, COL19A1, ARHGAP33, GRIA4, GPR61, DUSP28, HTR2A, SNAP25, PACSIN1, FLRT1, IMPACT, ZNF551, DDN, RASAL1, FRS3, PGAP3, NECAB1, KIRREL2, CHRM4, MAST3, LEFTY2, HTR2C, NAP1L5, NYAP2, HOMER1, PITPNM3, SP9, PLPPR3, RPUSD3, UPP2, RNF227, CRHR1, LRRN4, ERBB4, FNDC5, CAMK2N1, NUDT17, CFAP90, PDE10A, PAM16, RAB3B, FAT3, SLC32A1, SYT16, KCNJ12, SERPINI1, SULT2B1, ZCCHC18, GUCY1A1, ENDOV, HTR1B, THRB, ALOX12B, SLC35D3, NTNG1, CYGB, CATSPERZ, CHRNA4, PCSK1, TENM1, DNM1, BEND4, CDKL4, MPPED1, GRAMD2A, LHX6, SPNS2, ELFN2, ETNPPL, SLC30A10, CACNG3, HS6ST2, CFAP300, HTR5A, GRIK3, ARC, EFNA3, SRCIN1, TPRKB, SLC12A5, GAD1, FBXL16, SYDE2, VXN, EPHB3, LZTS1, FGF12, GJD2
